Paper: PMC12851987
Gene lists read by software from the paper's tables and supplementary files (Rummagene). Names were converted to human gene symbols, whatever the organism studied; row order is not kept.

Column: fmolb-12-1749396.nxml-TABLE_4-Gene_Target
Genes (5): LAMC1 ETS2 KRAS MDM4 CD274
